Paper: PMC11881761
Source: Rummagene, which extracts columns of genes from supplementary tables. Genes are given as human symbols even where the study used another organism, and not in the table's order.

Column: jir-18-3025.nxml-Table_1-Ion_and_Transporter
Genes (10): AQP4, CLCN2, SLC12A2, SLC1A2, SLC1A3, SLC2A1, SLC2A2, SLC5A1, SLC9A1, TRPV4
